Paper: PMC6013977
Gene lists read by software from the paper's tables and supplementary files (Rummagene). Names were converted to human gene symbols, whatever the organism studied; row order is not kept.

Column: Table_2.XLSX-Лист1-Gene
Caption: Supplementary Table **S2**  Whole-exome sequencing data: a final list of 14 candidate genetic variants filtered based on CADD prediction scores, expression rank in the heart and tissue-specific expression in mammary glands, bone and brain (GTEx dataset, Uniprot, GNF gene expression atlas, Human Protein Atals)  Click here for additional data file
Genes (14): BBS12, SYNM, MYH7B, NUCB2, WNK2, FUT5, NUDT14, MRPL2, MRPL38, ANK3, SLC2A11, FMO2, PPP1R12B, FOSB

Column: Table_1.XLSX-Лист1-Gene_knownGene
Caption: Supplementary Table **S1**  Whole-exome sequencing data: a list of genetic variants filtered according to their exonic function and population allele frequencies. As a result, 402 rare protein-changing variants (missense, frameshifts, nonsense and predicted splice sites) with AF < 0.001 (ExAc and gnomAD databases) were selected  Click here for additional data file
Genes (198): TACC2, SLCO2B1, NOTCH4, JAM3, COL12A1, ZNF839, ANK3, SYNM, MORC3, CXCR6, EIF3B, HTT, ARID1B, ZNF676, CNN2, FAM161B, TTN, NCBP1, GPX1, HLA-B, AMFR, RASA3, DBNL, ZFYVE26, LNP1, PPP1R12B, COL7A1, HTRA1, SDHA, UNKL, KIAA0040, FRG1, ZNF777, FAM20C, MYH7B, FOCAD, TAF5L, APOBEC4, ZNF658, SLC39A1, MROH1, GIGYF2, LSG1, FUT8, TPMT, FOSB, HIVEP2, HERC2, ERVW-1, RORC, DALRD3, MFSD12, FUT5, TAS2R31, MCM6, KLHL2, ANKRD36, RNLS, ARRDC2, NUMBL, MTRR, ATXN1, GALNT11, TBC1D5, COLEC12, EHBP1L1, TAS2R19, SEC31B, NAV2, MDK, CCDC9, TAS2R46, FSIP2, NCOA7, TRMT1, WNK2, HABP2, CCDC9B, OGFR, HRNR, RHBDF1, PCSK6, MICA, VRK3, TPRN, GBP7, PEX5, SF3A1, ANKRD36B, IARS1, TKTL1, C9orf72, SNX24, RABL3, TOGARAM2, NUMA1, PTPN13, SFXN1, HLA-DQA1, RHOBTB3, MDN1, MAEA, OAZ1, FAM228B, HERC1, TIMCC, TCERG1, ATP1A4, PIN1, SLC2A11, ENAM, TSPOAP1, ZNG1A, MRPL2, NUCB2, ATAD3B, SLC35G6, ZNF106, PLCG2, LRTM3, UBXN6, CCSER1, FAXDC2, MCF2L, CNBD1, STAT6, TSSC4, CRELD2, TBP, BBS12, TMCO1, COL6A2, RPS6KC1, CADPS2, BAZ2A, TAS2R43, CYP2D6, HLA-DPB1, AP5Z1, SART3, TMEM128, FBXO24, MICAL3, AP1M1, UTRN, SSH2, HDLBP, ZFHX3, NVL, UBXN11, SH3RF2, MICALL1, COL15A1, AHNAK2, BCR, CEP170, WASHC1, VPS35L, PLXNA3, CAB39L, TAS2R30, MBD1, LILRB3, EME2, PPWD1, NBPF1, SEC16A, NBEAL2, OR52E6, FAM234A, PYGL, RHOBTB1, PABPC1, PRRC2B, ATXN2, HLA-DRB1, IFT38, PKDREJ, ABHD17A, ATN1, PSMD1, GTF3C5, PARP4, NUDT14, SFI1, FMO2, CARNS1, MICALL2, MRPL38, TENT5A, HLA-DRB5, PCSK5, FHIP2A, ZBTB4, HNRNPC, PRH2, SLC25A5, MROH2B

Column: Table_1.XLSX-Лист1-Gene_refGene
Genes (196): FAXDC2, CCDC9, TMEM128, ZNF839, TBP, VRK3, HNRNPC, AP5Z1, OR52E6, ARRDC2, TSPOAP1, TPRN, PABPC1, NBPF1, MTRR, PRRC2B, MAEA, TAS2R19, TPMT, SLCO2B1, SART3, FAM20C, TAF5L, MRPL2, MORC3, MRPL38, NUMA1, HLA-DPB1, HLA-DRB1, JAM3, LILRB3, MICAL3, RHOBTB1, TENT5A, HTT, PYGL, TKTL1, ENAM, BCR, NOTCH4, CCDC9B, CNBD1, NUCB2, PPP1R12B, EHBP1L1, ZFYVE26, RASA3, SEC16A, STAT6, ZNF676, EIF3B, PLXNA3, FUT5, SDHA, ABHD17A, TSSC4, PCSK5, UTRN, MYH7B, HRNR, ZNF658, HABP2, ANKRD36, HTRA1, EME2, COL12A1, MCM6, ARID1B, VPS35L, WDR6, OAZ1, RABL3, NAV2, PKDREJ, PSMD1, PARP4, PTPN13, DBNL, TACC2, FOCAD, AMFR, ZFHX3, WNK2, PCSK6, FHIP2A, FMR1, UBXN6, SLC35G6, ATXN2, MCF2L, LSG1, FUT8, SF3A1, RPS6KC1, FAM234A, TRMT1, CARNS1, PEX5, FOSB, NUMBL, FMO2, TBC1D5, IARS1, CXCR6, GIGYF2, ZNG1A, COL6A2, FSIP2, COLEC12, HLA-DRB5, IFT38, LNP1, HERC1, TAS2R31, TTN, MROH1, PPWD1, AHNAK2, NUDT14, BBS12, KLHL2, FRG1, GTF3C5, TAS2R46, C9orf72, MICALL1, HDLBP, MDK, ZNF777, NVL, FBXO24, FAM228B, GALNT11, MROH2B, MFSD12, SNX24, APOBEC4, RNLS, SH3RF2, CRELD2, CNN2, OGFR, PIN1, KIAA0040, TAS2R30, TCERG1, ATXN1, SEC31B, COL15A1, CEP170, NCBP1, RHOBTB3, HLA-B, RORC, UNKL, CCSER1, SFXN1, ATN1, MBD1, SLC25A5, UBXN11, PLCG2, CAB39L, TMCO1, ZNF106, SLC2A11, RHBDF1, GPX1, BAZ2A, MICALL2, SYNM, COL7A1, HIVEP2, AP1M1, HERC2, ANKRD36B, ATAD3B, NBEAL2, PRH2, CADPS2, ZBTB4, SSH2, TAS2R43, SFI1, NCOA7, MDN1, SLC39A1, ANK3, CYP2D6, LRTM3, HLA-DQA1, ATP1A4, FAM161B, GBP7, TOGARAM2, TIMCC

Column: Table_1.XLSX-Лист1-Gene_ensGene
Genes (197): BAZ2A, PYGL, RASA3, UNKL, TAS2R31, PIN1, TAS2R43, RGPD8, COL15A1, CCDC9B, NVL, TMCO1, RUNX1, HIVEP2, PKDREJ, GPX1, TCERG1, SDHA, DALRD3, BBS12, FOSB, CCDC9, CCSER1, JAM3, GBP7, HLA-DRB5, MRPL38, SF3A1, HLA-DQA1, TSSC4, MAEA, UBXN11, LNP1, PEX5, SLC25A5, NUCB2, MICALL1, GALNT11, DBNL, NBEAL2, OGFR, STAT6, NOTCH4, COL12A1, VRK3, SNX24, NUDT14, TOGARAM2, CADPS2, FSIP2, PLCG2, PPP1R12B, MROH2B, C9orf72, COL7A1, AMFR, MROH1, CNBD1, FMR1, MBD1, SFXN1, TBC1D5, PPWD1, ARRDC2, IFT38, HTT, TACC2, RNLS, FAM161B, ANKRD36, ATXN1, SLC2A11, NCOA7, TAS2R46, ATXN2, FAXDC2, PRH2, MICA, CARNS1, HLA-DPB1, ENAM, MDK, RHOBTB3, PCSK5, EME2, ZNF676, SH3RF2, CNN2, COL6A2, TPRN, NAV2, KLHL2, FMO2, MFSD12, ATAD3B, FUT8, IARS1, APOBEC4, FRG1, TMEM128, FAM234A, PTPN13, MYH7B, EHBP1L1, KIAA0040, SYNM, TKTL1, NPIPA3, LSG1, CYP2D6, PABPC1, OR52E6, MDN1, BCR, TSPOAP1, AHNAK2, HABP2, SLC35G6, TPMT, COLEC12, SFI1, ZNF106, GTF3C5, FAM20C, CEP170, CAB39L, EIF3B, NBPF1, TAF5L, UTRN, TIMCC, MORC3, RORC, MICAL3, RABL3, HLA-DRB1, ZNF777, TRMT1, HTRA1, ZNG1A, ANK3, SART3, TENT5A, HLA-B, FUT5, RHOBTB1, ZBTB4, OAZ1, MCM6, MICALL2, CRELD2, SEC16A, MTRR, ZNF839, HDLBP, TTN, UBXN6, ZFHX3, WNK2, ABHD17A, FHIP2A, AP5Z1, MRPL2, ARID1B, ZFYVE26, PSMD1, AP1M1, SSH2, HERC1, NUMA1, ATP1A4, CXCR6, TBP, HRNR, RHBDF1, SEC31B, PCSK6, LILRB3, PARP4, ATN1, FOCAD, NCBP1, GIGYF2, PLXNA3, TAS2R19, HNRNPC, VPS35L, TAS2R30, SLC39A1, SLCO2B1, RPS6KC1, MCF2L, ERVW-1, ANKRD36B, HERC2, FBXO24, NUMBL
